Gene lists read by software from the paper's tables and supplementary files (Rummagene). Names were converted to human gene symbols, whatever the organism studied; row order is not kept.

Genes (28): ANK3, ARID1B, ASH1L, ASXL3, BCL11A, CHD2, CHD8, CREBBP, DPYSL2, FOXP2, KDM5B, KDM6B, KMT2C, MBD5, MED13L, NRXN1, PHF12, PHF21A, POGZ, PPP2R5D, SCN2A, SETD5, SHANK3, SIN3A, SKI, SLC6A1, SMARCC2, WAC
Column: media-1.xlsx-SI_Table1-Gene_Symbol

Genes (35): CALB1, CALB2, CCK, CUX1, DCN, DLX2, EOMES, GAD1, GAD2, GPM6A, GRIN1, GRIN2B, MAP2, MKI67, NANOG, NCAM1, NES, NEUROD2, NEUROD6, NEUROG2, NPY, PAX6, PHOX2B, POU4F1, POU5F1, PRPH, PVALB, SLC17A6, SLC17A7, SLC32A1, SOX1, SOX2, SST, TUBB3, VIP
Column: media-1.xlsx-SI_Table2_-_celltype_markers-hgnc_Symbol

Genes (28): ANK3, ARID1B, ASH1L, ASXL3, BCL11A, CHD2, CHD8, CREBBP, DPYSL2, KDM5B, KDM6B, KMT2C, KMT5B, MBD5, MED13L, NRXN1, PHF12, PHF21A, POGZ, PPP2R5D, SCN2A, SETD5, SHANK3, SIN3A, SKI, SLC6A1, SMARCC2, WAC
Column: media-1.xlsx-SI_Table3-Gene

Genes (29): ANK3, ARID1B, ASH1L, ASXL3, BCL11A, CHD2, CHD8, CREBBP, DPYSL2, FOXP2, KDM5B, KDM6B, KMT2C, KMT5B, MBD5, MED13L, NRXN1, PHF12, PHF21A, POGZ, PPP2R5D, SCN2A, SETD5, SHANK3, SIN3A, SKI, SLC6A1, SMARCC2, WAC
Column: media-1.xlsx-SI_Table3-Gene_1

Genes (9): ARID1B, ASH1L, CHD2, MED13L, NRXN1, PHF21A, SETD5, SIN3A, SMARCC2
Column: media-2.xlsx-SI_DATA1-B-Perturbation

Genes (171): ADIRF, AIDA, ANGPT2, ANGPTL8, ANKRD7, APOE, AREG, BANP, BCCIP, C1GALT1C1, CAPN10, CD47, CDH6, CEACAM1, CEBPD, CEMIP2, CEP76, CHIC2, CHP1, CHRNB2, CLCC1, COA7, COBL, COPB2, CPT1A, CTNNA1, CTPS2, CXCR1, CXCR5, CYP2C8, DAAM1, DMC1, DUSP22, ECI1, EEF1A1, EIPR1, ENTPD4, EPB41L2, ERH, EVX1, FAF2, FAM114A2, FKBP11, FOCAD, GALNT10, GNPAT, GNPTAB, GOLGB1, H2AC6, H3-3B, HERC3, HIKESHI, HK3, HMGN1, HOOK2, HOXC10, HPS6, HRH2, HSF4, HSPB8, IL18R1, ING4, INTS1, JPH3, KCNA1, KCNJ9, KDM5D, KIF14, KIF1C, LAMA1, LAMTOR2, LGALS14, LGALS2, LMX1B, LRFN3, LRRC8E, LTB, MACF1, MAGED2, MAP7, MARCKSL1, MEAF6, MED7, METTL4, MFN2, MITF, MLXIPL, MMADHC, MT3, MTCL1, MTMR1, MVK, MYO3A, MYOZ1, NAAA, NCALD, NDC1, NELL1, NGFR, NLE1, NSG1, NTRK3, OGDH, OTULINL, PCGF1, PGGHG, PIP4K2B, PKN2, PLAAT1, PLEKHA4, PLEKHO1, PMF1, POLR2K, PPARA, PRKAG2, PRMT1, PRR4, PSMG2, PTDSS1, PTPRO, RANBP10, RAP2A, RAPGEFL1, REC8, RESF1, RFX1, RNF122, SACK1E, SCD, SCG5, SEPHS2, SERPINB2, SKP2, SLC16A8, SLC6A1, SLC9A1, SNCG, SNTG2, SOS1, SOWAHC, SOX11, SPEN, SRSF11, SUMO3, SUMO4, TFRC, TGM1, THSD7A, TMEM177, TNFSF11, TNNI3, TPH1, TRIP6, TRNAU1AP, UBE2D4, USP18, VCAN, WDR74, WDTC1, WSCD2, XYLB, YARS2, YTHDF2, YWHAB, ZMAT3, ZNF428, ZNF45, ZNF536, ZNF710, ZNF804A, ZW10
Column: media-3.xlsx-SI_Data2-E-LSS

Genes (383): AAAS, AANAT, ABCC2, ABCD4, ACAA1, ACOT13, ACP2, ACTR3, AFF3, ALDH3B1, ALS2CL, ANAPC2, ANGPTL8, ANKEF1, ANKRD7, API5, APOE, ARHGAP33, ARL8B, ARMC9, ASIC1, ATP5F1D, ATP5MC3, ATP5MG, ATP6V1F, ATP6V1H, AVPI1, BAMBI, BCAR3, BCCIP, BCL7B, BEND5, BMP6, BNC2, BZW1, C10orf88, C1GALT1C1, CASQ1, CBLL1, CCDC51, CCDC90B, CCNB1IP1, CCR10, CD63, CD74, CDC6, CDH7, CES2, CFP, CGA, CHP1, CHRM2, CHRNB2, CIAPIN1, CLASP1, CLCC1, CLK2, CNTN2, COBL, COCH, COL5A1, COMT, COPS7A, COQ6, COX4I1, COX6A1, COX6B1, COX7A2, COX8A, COXFA4, CRABP1, CRYL1, CST3, CSTB, CTIF, CTNNA1, CTNND2, CUL9, CXCR1, CXCR5, CYP2E1, DENND2A, DET1, DMC1, DNAJB9, DTX3, DTYMK, DUSP1, DUSP22, DVL3, DYNC2H1, E2F4, ECHDC3, ECI2, EED, EEF1A2, EFNB1, EIF1, EIF2S2, EIPR1, ENPP1, ENTPD4, EPB41L4A, EPCAM, EPHX3, EPS8L2, ERCC1, ESRRB, ETFB, EWSR1, FABP5, FAT1, FBLN1, FKBP8, FLAD1, FLT4, FNBP1, FOCAD, FRMPD1, FRS2, FTL, FZD8, FZD9, GLB1L2, GMIP, GNG3, GNPAT, GNPTAB, GPR19, GPR75, GRAMD2B, GREM1, GSTP1, GTF2B, H2AC25, HACD3, HARS1, HDHD5, HIGD2A, HIKESHI, HSDL2, ICOSLG, ID1, ID3, IL18R1, ILF3, ING4, INTS1, IRF7, ISYNA1, ITGB1, ITGB4, JRKL, KALRN, KANK1, KANSL2, KBTBD11, KCNK1, KCNK10, KCNQ3, KDM3A, KDSR, KIF14, KIF1A, KRT37, LAGE3, LAMA1, LGALS14, LGALS2, LMF1, LMO1, LSS, LTB, LYZ, MACROH2A1, MAGED2, MAGEF1, MAP3K13, MAPK14, MAPK8IP1, MATCAP2, MED21, MED31, MELTF, MFN2, MGAT4C, MIF, MITF, MLXIPL, MMADHC, MOAP1, MPDZ, MRGBP, MRPL41, MSX1, MSX2, MT3, MTMR1, MTMR14, MTNAP1, MYL3, NAAA, NAV3, NCALD, NCLN, NCSTN, NDUFB1, NDUFS4, NEDD8, NEK3, NEK7, NELFA, NELL1, NENF, NFE2L3, NGFR, NKTR, NKX3-1, NME5, NOC3L, NOX5, NPR3, NRP1, NTRK3, NUDT1, OGFRL1, OPTN, OR51E2, OSER1, OSTF1, OTULINL, PALM, PARD3, PARD6A, PCBD1, PCBP3, PCBP4, PCGF2, PCSK1N, PCYT1A, PDCD6IP, PDLIM2, PEX5L, PFN2, PGGHG, PHF3, PIEZO1, PIK3C2B, PKNOX1, PKNOX2, PLAAT1, PLEKHA5, PLXNB2, PMS1, PPDPF, PPP1CB, PPP1R8, PRDX2, PRG2, PRKAG2, PRPF19, PRR14L, PRR5L, PSD4, PSMA6, PSMB10, PTBP3, RAB35, RABAC1, RAPGEFL1, RASAL1, RASGRP1, RBM47, RBMX, REC8, RESF1, RFTN1, RGS9, RHBDL1, RHBG, RIC8A, RING1, RNF122, RNF126, RNF138, RNF34, RNPEP, RRAGB, RTCA, S1PR2, SAMM50, SCAMP1, SCD, SCG2, SDAD1, SELENOF, SENP2, SENP7, SERPINB2, SERPINB9, SGPP1, SGTA, SH3GL3, SHOX2, SIDT1, SLC16A1, SLC25A36, SLC45A2, SLC4A4, SLC5A4, SLC9A1, SMAD9, SMARCA4, SMU1, SNRPB, SP2, SPOCK3, SPTAN1, SPTBN4, SRP14, SRR, SRSF4, SS18, STRN4, SUMO4, SV2A, SYT11, TAGLN3, TARBP2, TAS2R4, TBC1D16, TBC1D17, TCP1, TFB2M, TFRC, TGFB1, THRAP3, THSD7A, TIMM17A, TMEM14B, TMEM164, TMEM177, TMSB10, TNFSF11, TNNI3, TRIM13, TRMT1, TSHZ2, TTC31, TTC38, TUBA3D, TUBG2, UBA2, UBB, UBE2D4, UNC5C, USH1C, USP18, USP20, VAMP8, VKORC1, VPS4A, WASF3, WSCD2, YWHAH, ZBTB20, ZCCHC4, ZFHX2, ZFHX3, ZGPAT, ZMAT3, ZMYM5, ZNF217, ZNF226, ZNF428, ZNF432, ZNF45, ZNF573, ZNF574, ZNF710, ZNF821, ZPR1, ZYX
Column: media-3.xlsx-SI_Data2-F-HINT1

Genes (800): AANAT, ABCC2, ABCC4, ABCD4, ABI3BP, ACOT13, ACRV1, ACSS3, ACTR3, ACVR1, ACVR2A, ACVR2B, ADCY1, ADGRG6, ADH5, ADIRF, ADISSP, ADPRH, ADRM1, AFF1, AFF2, AFF3, AFG2B, AGER, AGFG2, AHNAK, AHR, AIDA, ALDH3B1, ALDOB, ALPK1, ALX3, AMDHD2, ANGPTL8, ANKRA2, ANKRD55, ANKRD7, ANP32A, APH1B, APLP1, APMAP, APOE, APOLD1, ARHGAP33, ARHGDIB, ARHGEF18, ARHGEF40, ARHGEF7, ARL2BP, ARMC9, ARSL, ASCC2, ASPM, ASPN, ATG101, ATP2B4, ATP5MC2, ATP5MC3, ATP6V1A, BACH2, BAMBI, BANP, BASP1, BBC3, BCAP29, BCAR3, BCAS2, BCCIP, BCL7B, BEND5, BIRC3, BIRC5, BLK, BMP4, BMP6, BNC2, BNIP3L, BRIX1, BST1, BTBD2, BTG4, BTRC, C10orf88, C19orf53, C1GALT1C1, C1QA, C1QL1, C6orf47, CACNA2D1, CADM4, CALCB, CAMKMT, CAND1, CAPRIN1, CASQ1, CCDC15, CCDC25, CCDC51, CCDC71, CCDC90B, CCL25, CCN3, CCNA2, CCNT1, CCZ1B, CD247, CD28, CD47, CDC123, CDC25C, CDCA3, CDH10, CDH12, CDH15, CDH20, CDH6, CDH7, CDKN2D, CDR2L, CDS1, CDT1, CEACAM1, CEP112, CEP76, CFAP20, CFAP46, CFAP74, CFH, CHD4, CHMP1B, CHP1, CHRNB2, CHRNE, CHSY1, CIAPIN1, CIZ1, CKMT2, CLCC1, CLDND1, CLEC4A, CLK2, CNDP2, CNN1, CNP, CNTLN, CNTN5, COA7, COBL, COL17A1, COL5A1, COMMD8, COQ6, COX11, CPA2, CPT1A, CRH, CRKL, CRYGA, CRYL1, CSF2RA, CSNK1G2, CTIF, CTNNA1, CTRL, CTSS, CWC25, CXCL6, CXCR1, CXCR5, CYBA, CYP2E1, CYP51A1, DACT1, DCAKD, DCUN1D2, DCXR, DDT, DDX27, DDX39A, DDX5, DENND1B, DENND2A, DENND4C, DGKA, DHRS7, DHTKD1, DHX32, DMC1, DNAAF5, DPP4, DUSP1, DUSP9, DYNC2H1, DYNC2I1, E2F4, EAF2, ECI1, ECI2, EEF1A1, EEF1E1, EGR1, EGR4, EIF2S2, EIF3L, EIF5A, EIPR1, ELAC1, ELAVL3, ENC1, ENG, ENPEP, ENPP1, ENPP4, ENTPD4, ENTR1, EPB41L4A, EPCAM, EPHB2, EPHX3, ERAL1, ERCC6L, ERI2, ESRRA, ESRRB, EVX1, EZH2, FABP4, FABP7, FADS2, FAM114A1, FAM114A2, FAM135A, FAT1, FAT4, FBXL4, FCER1G, FDX1, FES, FGF3, FGFR1, FGFR4, FICD, FIRRM, FKBP11, FKBP8, FLAD1, FLNB, FLT4, FNDC3B, FOCAD, FOXA1, FOXC2, FRMPD1, FRS3, FYCO1, FZD7, FZD8, FZD9, GABARAPL2, GABRA6, GABRP, GALNS, GAS1, GCKR, GCLM, GCNT2, GFPT1, GGCT, GIPC2, GLRA3, GMIP, GNA14, GNB2, GNG13, GNL3L, GNPAT, GNPTAB, GOLGB1, GOSR1, GPD1L, GPR3, GPR75, GPRC5C, GREM1, GRM4, GSDME, GSTP1, GTF3C5, GUCY1A2, GYG2, H2AC25, H2BC9, HADH, HAMP, HCLS1, HEATR6, HIKESHI, HK3, HLA-DOB, HLCS, HMGCL, HMGN1, HOXC10, HPS6, HSD17B2, HSPB8, HTR2C, IARS1, IDH3G, IER3, IL11RA, IL16, IL18BP, IL18R1, IL36G, ILF3, IMPDH2, ING1, INO80D, INTS1, IPO5, IREB2, IRF7, ISYNA1, ITGB1, ITPKA, JPT1, JRKL, KALRN, KANK1, KCNA1, KCND3, KCNJ2, KCNJ3, KCNK1, KCNK10, KCTD17, KDM2A, KDM3A, KDM5D, KIAA0319L, KIF13A, KIF14, KIF1A, KIF1C, KLC1, KLHL9, KLRG1, KRR1, KRT10, KRT37, LAMA1, LANCL2, LCAT, LGALS14, LGALS2, LIMD1, LMF1, LMF2, LMOD1, LMX1B, LPAR2, LPO, LRP5, LRRC3, LSS, LTB, LY75, MAGEF1, MALL, MAN1A2, MAP1B, MAP3K13, MAPK10, MAPK14, MAPK8IP2, MAPRE3, MATCAP2, MBD5, MBTD1, MBTPS2, MCCC1, MCF2L2, MCL1, MCM3, MDC1, MED21, MED31, MED7, MELTF, METTL22, MFN2, MID1, MINDY3, MINK1, MITF, MKNK1, MNS1, MOAP1, MPDZ, MPP3, MRGBP, MRPL28, MRPS33, MS4A3, MSH3, MSL2, MSX2, MT1H, MT1M, MT3, MTHFS, MTMR1, MTMR10, MTNAP1, MYBL1, MYL3, MYO1A, MYOM1, MYRF, NAAA, NAALADL1, NAV3, NAXD, NBPF10, NCALD, NCLN, NCOA1, NCOA6, NDUFA2, NDUFA7, NDUFB8, NDUFS4, NELL1, NEO1, NEURL1, NEUROD2, NFE2L3, NFX1, NFYA, NHERF4, NKX2-1, NKX3-1, NME5, NOCT, NOL4, NOX5, NPR3, NR2F1, NRP1, NSUN5, NT5DC3, NTN1, NTRK1, NTRK3, NUDT1, NUP107, NUP160, NUP205, OAZ1, OGFRL1, OLFML2B, OR3A1, OR51E2, ORAI3, OTULINL, OXCT2, PADI1, PAK1, PALM, PARD6A, PARN, PBLD, PCBP1, PCBP4, PCNP, PCNX1, PDCD10, PDCD6IP, PDE12, PDLIM2, PDXDC1, PEAK1, PEBP1, PFAS, PFN2, PGGHG, PGM5, PGRMC1, PHACTR1, PHB2, PHF21A, PIEZO1, PIGO, PIK3R4, PITPNM1, PITX2, PKD2L2, PKN2, PKNOX2, PLAAT1, PLEK2, PLEKHA2, PLEKHO2, PLSCR1, PLSCR2, PLXNB2, PMF1, PML, PMP2, PMS1, PMVK, POLR2A, PON2, POU4F2, PPDPF, PPEF2, PPM1F, PPP1CB, PPP1R7, PPP1R8, PPP2CA, PPP2R2D, PRG2, PRKAG2, PRKCE, PRMT1, PRMT7, PROZ, PRPSAP2, PRR14L, PRR5L, PRRC2B, PRSS3, PSMC5, PSMD8, PSORS1C1, PSPH, PTBP3, PTDSS1, PTGIS, RAB17, RAB27A, RAB35, RAB3A, RAB5IF, RAD54B, RAP2A, RAPGEFL1, RARRES1, RB1, RBM47, RBM5, RBMX, RBPMS, RCOR3, REC8, RESF1, REV1, RFPL3, RFTN1, RFX5, RGN, RGS9, RHBDL1, RHBG, RHD, RIC8A, RIMBP2, RIOX2, RIT1, RLF, RNASEH1, RNF122, RNF126, RNF34, RNF38, RNF43, RPH3AL, RRAGB, RREB1, RRP9, RTCA, RWDD3, S100A7, S1PR2, SACK1E, SAG, SCAMP1, SCARB2, SCD, SCG5, SCGB1A1, SCN7A, SCNN1A, SCNN1G, SDAD1, SDC1, SELENOF, SELENOT, SEMA3E, SEMA4C, SEMA4D, SENP2, SENP7, SERINC1, SERINC5, SERPINB2, SERPINB8, SERPINB9, SERPINF1, SETD1A, SF3B4, SGTA, SH2D3C, SH3GL3, SHMT2, SHOX2, SHTN1, SIDT1, SIRT1, SIRT5, SIX2, SIX5, SKAP1, SKP2, SLC16A8, SLC22A3, SLC24A1, SLC25A17, SLC25A20, SLC25A40, SLC2A10, SLC30A4, SLC35A2, SLC43A3, SLC45A2, SLC4A4, SLC50A1, SLC5A2, SLC5A4, SLC6A3, SLC9A1, SLC9A5, SLCO1A2, SMARCA2, SMARCA4, SMTN, SMU1, SNAPC5, SNCB, SNCG, SNN, SNRNP40, SNTG2, SNX27, SNX7, SORBS1, SOSTDC1, SOWAHC, SOX2, SP2, SPAG6, SPAST, SPINK2, SPOCK2, SPOCK3, SPTAN1, SPTBN1, SPTBN4, SQLE, SQOR, SRD5A3, SREK1, SRF, SRI, SRP14, SRR, SS18, ST6GAL1, STARD8, STK39, STMN1, STN1, STRN4, STUM, STX10, SUMO4, SURF1, SV2A, SYT11, SYT2, TACR3, TALDO1, TAT, TAX1BP1, TBC1D30, TBC1D5, TBX19, TCP1, TDRD12, TEAD3, TFAM, TFB2M, TFDP1, TFRC, TGIF1, TGM1, TH, THAP10, THAP3, THSD7A, TIMM9, TKFC, TLE3, TLL2, TLN2, TMA16, TMEM106B, TMEM14B, TMEM164, TMEM176B, TMEM177, TMEM53, TMT1A, TNFSF11, TNFSF4, TNNI3, TP53BP2, TP73, TPH1, TRIM13, TRIM26, TRIOBP, TRMT1, TRNAU1AP, TRPV6, TSHZ2, TTC31, TUBA1B, TUBA3D, TUBB4A, TUBG2, TUBGCP2, TULP3, TUSC3, TXLNA, TZMP1, U2AF1, UBA2, UBE2D4, UFM1, UGGT2, UGT2B17, UGT2B4, UNC5C, UPK1A, USH1C, USP18, USP20, VAMP8, VAX2, VPREB3, VPS4A, VSTM4, WAS, WASF3, WRAP53, WSCD2, XRCC2, XRCC6, YBX1, YBX3, YTHDF2, ZBED5, ZBTB18, ZBTB48, ZFC3H1, ZFHX2, ZFHX3, ZGPAT, ZMYM5, ZNF141, ZNF226, ZNF273, ZNF35, ZNF432, ZNF443, ZNF45, ZNF536, ZNF573, ZNF623, ZNF672, ZNF695, ZNF74, ZNF804A, ZNF816, ZNF821, ZPR1, ZYX
Column: media-3.xlsx-SI_Data2-G-LRP6

Genes (768): A2M, AARS1, ABAT, ABCC2, ABCD4, ACACA, ACADVL, ACHE, ACKR1, ACOT13, ACOT9, ACP2, ACRV1, ACTA1, ACTR3, ACTR8, ACVR2A, ADAM9, ADAMTS1, ADCY2, ADCY9, ADIPOR1, ADM2, ADRM1, AFG3L2, AGGF1, AIDA, AKAP1, AKAP3, AKIRIN1, ALG8, ALKBH1, ALPL, ANGPTL8, ANKEF1, ANKH, ANKRA2, ANKRD36, ANP32A, ANP32E, AOC3, AP1B1, AP5Z1, APAF1, APBA3, APOE, APOL2, APOM, ARF1, ARFGEF2, ARHGEF10L, ARHGEF40, ARID5A, ARL4A, ARMC9, ARMCX1, ATOX1, ATP1B2, ATP5MC3, ATP5MG, ATP5PD, ATP6V1F, ATP6V1H, ATP9A, ATXN10, BAAT, BAK1, BANP, BBC3, BBS9, BCAP29, BCCIP, BDH2, BEND5, BMAL1, BMP4, C1GALT1C1, C1QL1, C21orf91, C6orf47, CAB39, CACNA1G, CACNG3, CADM4, CASP9, CAT, CBLL1, CCDC51, CCDC6, CCDC90B, CCNF, CCZ1B, CD63, CD72, CD81, CD8A, CDC42SE1, CDCA3, CDCA4, CDCA8, CDH18, CDH6, CDS1, CDT1, CELSR2, CEMIP2, CENPN, CEP112, CEP164, CEP70, CEP76, CFAP20, CHD4, CHKA, CHMP1B, CHP1, CHRNB2, CIAPIN1, CIB2, CISD1, CKAP4, CLCC1, CLEC4A, CLK2, CNN1, CNNM3, CNTLN, CNTN5, COBL, COMMD8, COMP, COPB2, COPG1, COPZ1, COQ3, CORO7, COX5A, COX6A1, COX8A, CREB1, CREB5, CRNKL1, CRYBA2, CSNK1G2, CSTB, CTBP1, CTIF, CUL9, CYB561D2, CYB5R4, CYBA, CYP2R1, DACT1, DAD1, DBNDD1, DCTN3, DCXR, DDN, DDRGK1, DDT, DDX27, DEF6, DELE1, DENND4C, DEPP1, DERL2, DGKA, DGKB, DGLUCY, DHX32, DHX8, DIDO1, DISC1, DLGAP1, DMC1, DNAAF5, DNAJA2, DNAJB6, DNAJC17, DOK3, DPF1, DPF2, DPP6, DPY19L4, DRD4, DTX3, DTYMK, DUSP1, DUSP9, DVL1, DVL3, DYRK2, E2F4, EBF2, ECHDC3, ECI2, EGFL6, EGFL7, EGR4, EIF2S2, EIF3D, EIPR1, ELF1, EML1, ENC1, ENPP4, ENTPD4, ENTR1, EPB41L2, EPHX3, EPN1, EPRS1, ERCC2, ERI2, ESRRA, ESRRB, ETNK2, ETV4, EWSR1, EXD2, EXT2, FAF1, FAM114A1, FAM114A2, FAM163A, FAM3A, FARS2, FAT1, FAU, FDX1, FEV, FGFR4, FGGY, FHOD3, FKBP8, FLRT1, FLT4, FN3K, FNDC3B, FOCAD, FOS, FOXO1, FPGT, FRS3, FSCN1, FTH1, FTL, FUT1, FZD9, GABRB3, GAMT, GFOD2, GK, GLCE, GLO1, GMIP, GNA11, GNB3, GNG3, GNPTAB, GORASP2, GPATCH1, GPATCH2L, GPI, GPR75, GPX2, GRB10, GRHPR, GSTP1, GTF2B, GTF3C2, GYG2, H2BC9, H3C1, HADH, HEATR6, HELLS, HIGD1A, HNRNPA1, HNRNPF, HNRNPR, HPF1, HPS6, HRH2, HSDL2, HSPA1L, HSPB8, ICAM3, IER3, IFI30, IFNGR2, IFT74, IL11RA, IL18BP, IMP3, INKA2, INTS1, IPO13, IRF7, IRX4, ITCH, ITGB1, JAK1, JPH3, JRKL, KALRN, KANK1, KANSL1L, KANSL2, KCNA1, KCND1, KCND3, KCNJ2, KCNJ9, KCNK1, KCNN4, KCTD13, KDM5A, KDM5D, KDSR, KHDC4, KIF13B, KIF14, KIF1A, KIF1C, KLF8, KLHL22, KLHL23, KLHL7, KLHL9, KREMEN2, KRI1, LAMC1, LARGE1, LDB3, LEF1, LGALS2, LHX1, LMF1, LMF2, LOXL3, LPAR2, LPGAT1, LRFN3, LRP5, LSG1, LSS, LXN, MACROH2A1, MAFB, MAGED2, MAGOHB, MANSC1, MAP3K11, MAP3K12, MAP3K13, MAP3K5, MAP7, MAPK8IP1, MAPK8IP2, MAPKAPK2, MAPKAPK5, MAPRE2, MARK1, MATCAP2, MAX, MB, MBD5, MBTPS2, MCM3, MCRS1, MDC1, MEAF6, MED21, MED31, MED7, MELTF, MEX3C, MFAP2, MICA, MINDY3, MLF2, MMADHC, MOAP1, MPDZ, MPHOSPH8, MRAS, MRGBP, MRPL18, MRPL28, MRPL40, MRPL41, MRPL52, MRPS15, MRPS30, MRPS33, MT3, MTCL1, MTMR1, MTMR12, MTMR14, MTSS2, MYCL, MYL3, MYO3A, MYOZ1, NAAA, NABP2, NACAD, NAP1L2, NAV3, NCLN, NCOA1, NCSTN, NDC1, NDFIP1, NDUFA2, NDUFA7, NDUFB1, NDUFB7, NEK3, NELFA, NELL1, NEO1, NEURL1, NFATC3, NFE2L3, NFRKB, NFX1, NGFR, NKX2-1, NLGN4Y, NME5, NOAZFP, NOCT, NPL, NPM1, NPR3, NRDE2, NRP1, NRSN2, NSD2, NSUN6, NT5DC3, NTRK3, NUDT1, NUP50, NUP62, OBSCN, OGFR, OGFRL1, OR51E2, ORC1, OTULINL, PACRG, PAH, PALM, PALS1, PAPSS1, PARD6A, PARN, PAXIP1, PCBP1, PCBP4, PCID2, PCM1, PCP4, PCSK1N, PCYT2, PDCD6, PDCD6IP, PDE12, PDE4DIP, PDLIM3, PDZD8, PEAK1, PEBP1, PEPD, PEX3, PGAP2, PGGHG, PHACTR1, PHF3, PIERCE1, PIGH, PIK3C2B, PIK3R4, PITPNM1, PITX2, PKNOX2, PLAAT1, PLEKHG3, PLIN3, PLPPR4, PMFBP1, PML, PODXL2, POLA2, POLDIP2, POLR1C, POLR2G, PON2, POU3F2, POU6F1, PPARG, PPAT, PPIB, PPP1CB, PPP1R15A, PPP1R7, PPP1R8, PPP2CA, PPP2R2D, PPP6R3, PRDX2, PREB, PRKAG2, PRKDC, PRPF19, PRPF8, PRPSAP2, PRR14L, PRR4, PRRC2B, PRUNE2, PSD, PSD4, PSMA2, PSMA5, PSMB10, PSMB3, PSMD13, PSMD2, PSME2, PSME3, PTBP3, PTMS, PTP4A2, PTPN21, PVR, PXN, RAB25, RAB26, RAB27A, RAB35, RABAC1, RABL3, RAD54L, RAN, RAP2A, RAPGEFL1, RARRES2, RASL12, RAVER2, RCOR3, REC8, RESF1, RFX5, RGS11, RGS9, RHBDL1, RHD, RHOB, RIC8A, RIMBP2, RLF, RND1, RNF122, RNF126, RNF130, RNF2, RNF34, RNF39, RNPEP, ROPN1B, RORA, RPAP1, RPGR, RPH3AL, RPN2, RRAGB, RSPH6A, RTCA, RWDD1, RYK, S100A6, SCAMP1, SCAMP5, SDCBP, SELENOT, SEMA4C, SEMA7A, SENP2, SENP7, SEPHS2, SERINC3, SERINC5, SERPINE2, SERPINH1, SEZ6L2, SGTA, SH3GL3, SHMT2, SIRT5, SLC25A20, SLC25A23, SLC26A2, SLC2A1, SLC35A2, SLC35D2, SLC35G2, SLC5A2, SLC67A2, SLC8A2, SLC9A1, SLC9A5, SLCO1A2, SLITRK3, SMG8, SMPD2, SMU1, SNCB, SNCG, SNN, SNRNP40, SNX27, SNX5, SORBS1, SOS1, SOWAHC, SP2, SPAG6, SPCS3, SPEN, SPON1, SPTAN1, SPTBN4, SQOR, SREBF2, SRI, SRP14, SS18, STARD3, STARD8, STK25, STK39, STMN1, STON1, STRN4, STX10, SUCLA2, SUGCT, SUMO1, SURF1, SV2A, SYBU, SYNC, SYNCRIP, TACR3, TAGLN, TAGLN3, TALDO1, TAOK3, TAP1, TBC1D13, TBC1D30, TBCB, TBL1X, TFB2M, TFRC, THAP10, THAP11, THSD7A, TIAL1, TIAM1, TLE2, TLE3, TLE6, TLN2, TLX1, TM7SF3, TMEM14B, TMEM160, TMEM164, TMEM177, TMEM208, TMEM39B, TNK1, TNNI3, TNNI3K, TOMM70, TP53BP2, TPH1, TPX2, TRAPPC4, TRIM13, TRIM26, TRMT1, TSHZ2, TSKU, TSN, TSPYL5, TTC31, TTI1, TUBB6, TUBG2, TUG1, TXNDC9, TYRO3, UBA2, UBA52, UBC, UBE2D2, UBE2D4, UBE2H, UBE2L3, UBE2Q1, UBXN2B, UGT2B15, UNC5C, USP20, USP27X, UTP25, VAC14, VASH1, VCAN, VPREB3, VPS33A, VPS4A, VRK1, WDR43, WDR45B, WRAP53, XAB2, XK, XRCC6, YARS2, YIPF1, YTHDF2, YWHAH, ZBTB17, ZBTB20, ZBTB22, ZBTB5, ZBTB7C, ZFHX3, ZFP36L1, ZGPAT, ZMAT3, ZNF184, ZNF217, ZNF226, ZNF23, ZNF432, ZNF500, ZNF536, ZNF573, ZNF574, ZNF672, ZNF675, ZNF710, ZNF74, ZNF804A, ZNF816, ZNF821, ZNF839, ZSCAN9, ZYX
Column: media-3.xlsx-SI_Data2-H-HINT1

Paper: PMC11370590
